Paper: PMC11189821
Source: Rummagene, which extracts columns of genes from supplementary tables. Genes are given as human symbols even where the study used another organism, and not in the table's order.

Column: 41380_2024_Article_2409.nxml-Table_2-Gene
Genes (32): ARHGEF9, BRPF1, CDK13, CHD3, DDX3X, DIP2C, EBF3, ERF, FOXP2, GNAO1, GNB1, HNRNPK, KAT6A, KDM5C, MEIS2, PHF21A, POGZ, PURA, RBFOX3, SETBP1, SETD1A, SETD1B, SHANK3, SPAST, TAOK2, TNRC6B, TRIP12, UPF2, WDR5, ZBTB18, ZFHX4, ZNF142
